Gene lists read by software from the paper's tables and supplementary files (Rummagene). Names were converted to human gene symbols, whatever the organism studied; row order is not kept.

Genes (14): ABO, MLXIPL, DIPK1A, HP, CALB2, MAX, SERPINA1, SLC39A8, FADS2, CFH, TRIB1, GRAMD1B, ST3GAL6, GCKR
Column: 41467_2025_Article_60431.nxml-Table_1-Unnamed_3

Genes (36): ST3GAL4, IKZF1, SLC38A10, MBD4, GRAMD1B, CRHR1, ELL2, FCGR3B, TNFRSF13B, FUT6, ROR2, ST6GAL1, CHPF2, SLC9A9, RORA, ATF6B, GCKR, HNF1A, B4GALT1, SMARCB1, MGAT5, FUT8, RUNX3, HIVEP2, TXLNB, MGAT5B, B3GAT1, TMEM121, C3, FRMD5, TRIB1, SERPINA1, MGAT3, RUNX1, HP, BCL7B
Column: 41467_2025_60431_MOESM5_ESM.xlsx-3a-Unnamed_5

Genes (41): HP, B4GALT1, MGAT5B, TXLNB, MEF2B, SLC38A10, B3GAT1, RNF168, SMARCB1, HIVEP2, CFH, CHPF2, MAX, IKZF1, ABO, GSDMB, GRID2IP, SLC39A8, SLC9A9, ST6GAL1, ELL2, CALB2, OVOL1, HNF1A, RUNX3, FADS2, PCCB, MBD4, MGAT5, ODF1, NXPE2, FCGR3B, BCL7B, FUT8, CRHR1, ST3GAL4, MGAT3, TNFRSF13B, GRAMD1B, DIPK1A, ST3GAL6
Column: 41467_2025_60431_MOESM5_ESM.xlsx-3b-Unnamed_5

Genes (23): MAX, TNFRSF13B, MEF2B, MGAT3, TMEM121, TRIB1, HNF1A, B3GAT1, FUT6, FUT8, HIVEP2, B4GALT1, RUNX3, MGAT5, ELL2, SERPINA1, IKZF1, RUNX1, ST6GAL1, GCKR, SLC38A10, GRAMD1B, ST3GAL4
Column: 41467_2025_60431_MOESM6_ESM.xlsx-4-Unnamed_3

Genes (34): TMEM121, HPR, ELL2, IKZF1, B3GAT1, GCKR, FUT8, DIPK1A, RUNX1, SERPINA1, CFH, B4GALT1, HIVEP2, ST6GAL1, TRIB1, CHURC1-FNTB, GRAMD1B, SMARCB1, NFKB1, MGAT5, TNFRSF13B, RUNX3, HNF1A, ABO, ATF6B, MYRF, SMARCD3, FUT6, DCBLD2, SLC38A10, MLXIPL, ST3GAL4, TXLNB, SLC9A9
Column: 41467_2025_60431_MOESM9_ESM.xlsx-7a-Unnamed_5

Genes (11): CHPF2, CHST2, MGAT5, ST6GAL1, B3GAT1, ST3GAL6, ABO, ST3GAL4, B4GALT1, FUT8, MGAT3
Column: 41467_2025_60431_MOESM9_ESM.xlsx-7a-Unnamed_8

Genes (15): BCL7B, IKZF1, EVI5, MGAT5, ELL2, HIVEP2, RUNX1, RUNX3, B4GALT1, TRIB1, OASL, HP, ST6GAL1, DERL3, SLC38A10
Column: 41467_2025_60431_MOESM9_ESM.xlsx-7a-Unnamed_13

Genes (63): TIRAP, RUNX1, GCKR, MGAT5, SMARCB1, L3MBTL3, EVI5, FUT6, TRIB1, ZNF513, CDON, IKZF1, MGAT4B, SLC38A10, IKZF3, ELF1, TCF3, TBC1D9B, ORMDL3, FUT3, NFKB1, CHST4, CMTM7, DERL3, RNF130, FCGR3B, B4GALT1, ATF6, APOE, SLC39A8, ELL2, SRPRA, BANK1, FCRLB, HHEX, FUT8, HP, ST3GAL4, UBXN7, RESF1, MAML1, BCL7B, MAX, NXPE4, ASXL2, MSL2, SERPINA1, PLEKHM1, FCRLA, C3, WBP4, OASL, ST6GAL1, FCGR2B, CGAS, EEF1A1, RUNX3, RORA, HIVEP2, KANSL1, SIGLEC1, ARHGAP27, TNFRSF13B
Column: 41467_2025_60431_MOESM9_ESM.xlsx-7g-Unnamed_4

Genes (64): CGAS, FUT6, SLC39A8, EEF1A1, FCGR3B, GCKR, ASXL2, ZNF513, MAML1, SLC38A10, TBC1D9B, FCRLA, RUNX1, DERL3, RNF130, MGAT4B, ELF1, TCF3, PLEKHM1, FCGR2C, IKZF3, TIRAP, C3, B4GALT1, ARHGAP27, MAX, UBXN7, CMTM7, APOE, CHST4, SMARCB1, FUT8, NXPE4, NFKB1, EVI5, L3MBTL3, FCRLB, CDON, SERPINA1, TRIB1, BANK1, HP, KANSL1, OASL, RUNX3, WBP4, ORMDL3, HHEX, MGAT5, ST6GAL1, MSL2, RORA, IKZF1, TNFRSF13B, FUT3, RESF1, FCGR2B, BCL7B, SIGLEC1, SRPRA, HIVEP2, ELL2, ST3GAL4, ATF6
Column: 41467_2025_60431_MOESM9_ESM.xlsx-7g-Unnamed_5

Genes (73): MLXIPL, FUT8, SPINK4, FADS2, FNTB, NFKB1, RUNX3, SPPL3, NRTN, TNFRSF13B, SMARCD3, FUT3, ST3GAL6, DIPK1A, SYNGR1, FUT5, ELL2, LY6G6C, SRPRA, TMEM121, NRBP1, GBGT1, DERL3, FADS1, HIVEP2, HP, RUNX1, HLA-DRB1, CALB2, IKZF1, SLC38A10, SLC9A9, GCKR, OASL, MMP11, FIGNL1, DHODH, BANK1, ST6GAL1, CFH, HNF1A, CHURC1, SERPINA1, TAB1, GRAMD1B, CFB, RAB15, C2, B3GAT1, EVI5, MAX, LMTK1, TEPSIN, TRIB1, CHPF2, ATF6B, RFX2, ABO, ZNF513, ST3GAL4, FUT6, MEF2B, SMARCB1, MYRF, TXLNB, MGAT5, B4GALT1, HPR, BCL7B, MGAT3, NDUFA11, CEP131, SLC39A8
Column: 41467_2025_60431_MOESM9_ESM.xlsx-7j-Supplementary_Data_7j_Gene_descriptions

Genes (14): PRRC2A, ST3GAL4, MGAT5, ST6GAL1, IKZF1, FUT6, RUNX3, MGAT3, HNF1A, FUT8, SLC9A9, B4GALT1, KREMEN1, B3GAT1
Column: 41467_2025_60431_MOESM10_ESM.xlsx-8a-Unnamed_5

Genes (25): B3GAT1, SLC9A9, RNF168, CEP131, IKZF1, ABCF2, MEF2B, FUT6, FUT8, ST6GAL1, MGME1, TF, TBX21, HIVEP2, HNF1A, B4GALT1, SPINK4, RUNX1, TXLNB, ST3GAL4, MGAT5, ELL2, MGAT3, ASXL2, TNFRSF13B
Column: 41467_2025_60431_MOESM10_ESM.xlsx-8b-Unnamed_7

Genes (6): ABO, CFH, DIPK1A, ST3GAL6, FADS2, CALB2
Column: 41467_2025_60431_MOESM10_ESM.xlsx-8c-Unnamed_3

Genes (51): IKZF1, ST3GAL6, C3, RORA, ELL2, HP, HNF1A, RUNX1, GRID2IP, SLC39A8, SLC9A9, MGAT5B, TMEM121, SLC38A10, CFH, BCL7B, SMARCB1, NXPE2, ABO, MAX, OVOL1, MEF2B, SERPINA1, MGAT5, FCGR3B, FADS2, GRAMD1B, HIVEP2, RUNX3, CALB2, MBD4, C2, ROR2, CRHR1, ST3GAL4, RNF168, FUT6, B4GALT1, NRBP1, DIPK1A, PCCB, FRMD5, B3GAT1, FUT8, TXLNB, MGAT3, TNFRSF13B, ODF1, ST6GAL1, CHPF2, GSDMB
Column: 41467_2025_60431_MOESM22_ESM.xlsx-Figure_1A-GENE

Paper: PMC12218978
